Paper: PMC12575231
Gene lists read by software from the paper's tables and supplementary files (Rummagene). Names were converted to human gene symbols, whatever the organism studied; row order is not kept.

Column: fimmu-16-1600254.nxml-Table_2-Genes
Genes (6): ACTA2 CALD1 COL6A2 FLNA TAGLN VCL
